Paper: PMC9271745 (part 6 of 11)
Source: Rummagene, which extracts columns of genes from supplementary tables. Genes are given as human symbols even where the study used another organism, and not in the table's order.

Column: Table_1.xlsx-AD-Unnamed_45
Caption: gene cluster containing the gene or process of interest can be extracted from the **Supplementary Data**  Click here for additional data file
Genes (983): AAAS, AAR2, ABRACL, ACIN1, ACTMAP, ADARB1, ADARB2, ADGRA3, AGO2, AHCTF1, AHSA1, AIP, AKAP17A, AKAP8L, ALKBH1, ALKBH2, ALKBH3, ALKBH4, ALKBH5, ALKBH6, ALKBH7, ALYREF, AMMECR1L, ANGEL1, ANGEL2, ANKRD17, ANKRD33B, ANP32A, ANP32B, API5, AQR, ARGLU1, ARHGAP36, ARMC9, ASCC1, ASCC2, ASCC3, ATP13A1, ATXN1, ATXN2, ATXN2L, BAG1, BAG2, BAG3, BAG4, BAG5, BCAS2, BCLAF1, BICC1, BTG1, BTG3, BTG4, BUD13, BUD31, C11orf68, C19orf44, C19orf47, C1orf35, C4orf17, C5orf22, C8orf58, CAAP1, CACTIN, CACYBP, CAPRIN1, CAPS, CASC3, CBLL1, CCAR1, CCAR2, CCDC12, CCDC142, CCDC97, CCNL2, CD2BP2, CD302, CDC37L1, CDC40, CDC5L, CDK11B, CELF1, CELF2, CELF5, CHERP, CHORDC1, CHTOP, CIC, CIRBP, CIRSR, CLK1, CLK2, CLK3, CLK4, CLNS1A, CLP1, CMTR1, CNBP, CNOT1, CNOT10, CNOT11, CNOT12, CNOT2, CNOT3, CNOT4, CNOT6, CNOT6L, CNOT7, CNOT8, CNOT9, COIL, CPEB1, CPEB2, CPEB3, CPEB4, CPSF1, CPSF2, CPSF3, CPSF4, CPSF6, CPSF7, CRNKL1, CRYAB, CSDE1, CSE1L, CSTF1, CSTF2, CSTF2T, CSTF3, CTIF, CTNNBL1, CWC15, CWC22, CWC25, CWC27, CWF19L1, CWF19L2, DAW1, DAZAP1, DAZAP2, DAZL, DBR1, DCD, DCLK2, DCP1A, DCP1B, DCP2, DCPS, DDX1, DDX20, DDX23, DDX25, DDX39A, DDX39B, DDX3X, DDX4, DDX41, DDX42, DDX46, DDX5, DDX6, DEDD, DESI2, DGCR8, DHX15, DHX16, DHX34, DHX35, DHX36, DHX38, DHX8, DHX9, DICER1, DMPK, DMTF1, DNAJA1, DNAJA2, DNAJA3, DNAJA4, DNAJB1, DNAJB12, DNAJB13, DNAJB14, DNAJB2, DNAJB4, DNAJB5, DNAJB6, DNAJC1, DNAJC12, DNAJC16, DNAJC17, DNAJC18, DNAJC2, DNAJC22, DNAJC24, DNAJC4, DNAJC5G, DNAJC7, DNAJC8, DND1, DUSP28, DYRK3, DZIP1L, DZIP3, EAPP, ECD, ECM2, EDC3, EDC4, EDRF1, EFTUD2, EIF4A2, EIF4A3, EIF4E, EIF4E1B, EIF4E2, EIF4E3, EIF4ENIF1, EIF4G1, EIF4H, ELAVL1, ELAVL2, ERH, ERI1, ERI2, ERI3, ERICH6, ESRP2, ESS2, EWSR1, EXD3, FAM107B, FAM117A, FAM120A, FAM133A, FAM168B, FAM177B, FAM193A, FAM32A, FAM50A, FAM76B, FIP1L1, FKBP3, FKBP4, FKBP5, FKBP6, FKBPL, FLII, FMR1, FNBP4, FRA10AC1, FTO, FUBP1, FUBP3, FUS, FXR1, FXR2, FYTTD1, G3BP1, G3BP2, GCFC2, GCKR, GEMIN2, GEMIN4, GEMIN5, GEMIN7, GEMIN8, GIGYF1, GIGYF2, GLE1, GPATCH1, GPATCH11, GPATCH3, GPATCH8, GPBP1, GPKOW, GRINA, GZF1, HEATR6, HELZ, HENMT1, HIKESHI, HIPK3, HMCES, HNRNPA0, HNRNPA1, HNRNPA1L2, HNRNPA2B1, HNRNPA3, HNRNPAB, HNRNPC, HNRNPD, HNRNPDL, HNRNPF, HNRNPH1, HNRNPH2, HNRNPH3, HNRNPK, HNRNPL, HNRNPLL, HNRNPM, HNRNPR, HNRNPU, HNRNPUL1, HNRNPUL2, HSBP1, HSF1, HSF2, HSP90AB1, HSPA12A, HSPA12B, HSPA13, HSPA14, HSPA1A, HSPA1B, HSPA1L, HSPA2, HSPA4, HSPA4L, HSPA5, HSPA6, HSPA8, HSPB6, HSPB7, HSPB8, HSPH1, HTATSF1, IGF2BP1, IGF2BP2, IGF2BP3, IK, ILDR2, ILF2, ILF3, IPO11, IPO13, IPO5, IPO7, IPO8, IPO9, IQCC, ISM1, ISY1, ITPRIPL2, IVNS1ABP, KHDC4, KHDRBS1, KHDRBS2, KHDRBS3, KHSRP, KIAA1143, KPNA1, KPNA3, KPNA4, KPNA5, KPNA6, KPNB1, LARP1, LARP1B, LARP4, LARP6, LARP7, LEKR1, LENG1, LENG8, LENG9, LKAAEAR1, LMBR1L, LRMDA, LRRC27, LSM1, LSM10, LSM11, LSM12, LSM14A, LSM14B, LSM2, LSM3, LSM4, LSM5, LSM6, LSM7, LSM8, LUC7L, LUC7L2, LUC7L3, MAEL, MAGED2, MAGOH, MAGOHB, MALL, MARF1, MATR3, MB21D2, MBNL1, MBNL2, MBNL3, MCM3AP, MCRIP1, MCRIP2, MEPCE, METTL14, METTL16, METTL3, METTL4, MEX3A, MEX3B, MEX3C, MEX3D, MFAP1, MIF4GD, MKRN2, MOV10L1, MPHOSPH9, MROH1, MSI1, MSI2, MYEF2, NAA38, NANOS1, NANOS3, NCBP1, NCBP2, NCBP3, NCOA5, NDC1, NEK6, NEK7, NEK9, NEMP1, NFKBIL1, NFX1, NKAP, NKPD1, NKRF, NKTR, NMT2, NOCT, NONO, NOVA1, NOVA2, NRDE2, NSRP1, NT5DC1, NT5DC2, NUCKS1, NUDT21, NUP107, NUP133, NUP153, NUP155, NUP160, NUP188, NUP205, NUP210, NUP210L, NUP214, NUP35, NUP37, NUP42, NUP43, NUP50, NUP54, NUP58, NUP62, NUP62CL, NUP85, NUP88, NUP93, NUP98, NUTF2, NWD1, NXF1, NXF3, NXT1, NXT2, OBI1, OGFOD1, PABPC1, PABPC1L, PABPC3, PABPC4, PABPN1, PADI1, PAIP1, PAIP2, PAIP2B, PAN2, PAN3, PAPOLA, PAPOLB, PAPOLG, PARN, PATL1, PAXBP1, PBLD, PCBP1, PCBP2, PCBP3, PCF11, PCID2, PDCD7, PDE12, PHAX, PHF5A, PIERCE2, PIN4, PIWIL1, PIWIL2, PIWIL4, PKIG, PLD6, PLRG1, PNISR, PNLDC1, PNN, PNRC1, PNRC2, POLDIP3, POM121, POM121C, PPID, PPIE, PPIG, PPIH, PPIL1, PPIL2, PPIL3, PPIL4, PPIL6, PPM1F, PPM1G, PPP1R16A, PPP1R35, PPP1R36, PPP1R42, PPP5C, PPWD1, PQBP1, PRCC, PRKRA, PRKRIP1, PRM2, PROSER3, PRP4K, PRPF18, PRPF19, PRPF3, PRPF31, PRPF38A, PRPF38B, PRPF39, PRPF4, PRPF40A, PRPF40B, PRPF6, PRPF8, PRR3, PRRC2A, PRRC2B, PRRC2C, PRSS35, PSPC1, PTBP1, PTBP2, PTBP3, PTGES3, PTGES3L, PUF60, PUM1, PUM2, PYM1, QKI, QSER1, R3HCC1L, R3HDM1, RAE1, RALY, RALYL, RAN, RANBP1, RANBP17, RANBP2, RANBP3, RANGAP1, RAVER1, RAVER2, RBBP6, RBFOX2, RBIS, RBM10, RBM11, RBM12, RBM12B, RBM14, RBM15, RBM15B, RBM17, RBM18, RBM22, RBM23, RBM25, RBM26, RBM3, RBM38, RBM39, RBM4, RBM41, RBM42, RBM43, RBM45, RBM47, RBM4B, RBM5, RBM6, RBM8A, RBMS1, RBMS2, RBMX, RBMX2, RBMXL1, RBMXL2, RBPMS, RBPMS2, RC3H1, RC3H2, RCC1, RESF1, RGPD1, RGPD5, RGPD6, RGPD8, RNF113A, RNH1, RNPC3, RNPS1, RO60, RPS19BP1, RRBP1, RSRC2, RSRP1, RTCB, RTF2, RTRAF, RWDD2B, S100A1, SAC3D1, SAFB, SAFB2, SAMD4A, SAMD4B, SARNP, SART1, SART3, SAYSD1, SCAF1, SCAF4, SCAF8, SCARA3, SCYL3, SDCBP2, SDE2, SEH1L, SENP1, SENP2, SENP5, SERF2, SETX, SF1, SF3A1, SF3A2, SF3A3, SF3B1, SF3B2, SF3B3, SF3B4, SF3B5, SF3B6, SFPQ, SFSWAP, SFXN5, SGTA, SGTB, SH2D3A, SH3RF3, SHE, SIAH3, SIDT1, SLAIN1, SLC4A1AP, SLTM, SLU7, SMG1, SMG5, SMG6, SMG7, SMG9, SMN2, SMNDC1, SMU1, SNIP1, SNORC, SNRNP200, SNRNP25, SNRNP27, SNRNP35, SNRNP40, SNRNP48, SNRNP70, SNRPA, SNRPA1, SNRPB, SNRPB2, SNRPC, SNRPD1, SNRPD2, SNRPD3, SNRPE, SNRPF, SNRPG, SNRPN, SNUPN, SNW1, SOHLH2, SON, SOWAHC, SP100, SPAG7, SPANXA1, SPATA24, SPATA6L, SPIN2A, SREK1, SREK1IP1, SRPK1, SRPK2, SRPK3, SRRM1, SRRM2, SRRM3, SRRM4, SRRT, SRSF1, SRSF10, SRSF11, SRSF12, SRSF2, SRSF3, SRSF4, SRSF5, SRSF6, SRSF7, SRSF8, SRSF9, SSB, SSU72, ST13, ST7, STAU1, STAU2, STIP1, STK10, STK31, STRAP, STRBP, STUB1, STYXL1, SUGP1, SUGP2, SUGT1, SUMO3, SWT1, SYF2, SYMPK, SYNCRIP, TAF15, TARBP2, TARDBP, TCERG1, TCERG1L, TDRD10, TDRD5, TDRD6, TDRD7, TDRD9, TDRKH, TENT2, TENT5B, TFIP11, THOC1, THOC2, THOC5, THOC6, THOC7, THYN1, TIA1, TIAL1, TIGD2, TLK2, TMEM101, TMEM132A, TMEM140, TMEM183A, TMEM209, TMEM266, TMEM267, TMEM33, TMUB2, TNPO1, TNPO2, TNPO3, TOB1, TOB2, TOE1, TP53I11, TPR, TPRG1L, TRA2A, TRA2B, TRAP1, TREX2, TRIP4, TRIR, TRNAU1AP, TRPT1, TSEN15, TSEN2, TSEN34, TSEN54, TSLIG1, TSLIG2, TSLIG3A, TSLIG3B, TSLIG3C, TSN, TSPYL4, TSSC4, TSSK6, TSTD2, TTC1, TTC12, TTC14, TTC23, TTC28, TTC31, TTC33, TTC39A, TTC9B, TUT1, TUT4, TXNDC15, TXNL4A, TXNL4B, U2AF1, U2AF2, U2SURP, UBAP2, UBE3D, UBL5, UPF1, UPF2, UPF3A, UPF3B, UQCC5, USB1, USP39, USPL1, VIRMA, WAC, WBP11, WBP4, WDR25, WDR33, WDR53, WDR70, WDR77, WDR83, WTAP, XAB2, XPO1, XPO4, XPO5, XPO6, XPO7, XPOT, XRN1, XTBD1, YBX1, YBX2, YJEFN3, YJU2B, YLPM1, YTHDC1, YTHDC2, YTHDF1, YTHDF2, YTHDF3, ZBED8L, ZBTB45, ZC3H11A, ZC3H12B, ZC3H12D, ZC3H13, ZC3H14, ZC3H18, ZC3H3, ZC3H4, ZC3H6, ZC3H7A, ZC3H8, ZC3HAV1L, ZCCHC10, ZCCHC17, ZCCHC2, ZCCHC24, ZCCHC3, ZCCHC4, ZCRB1, ZDHHC20, ZFP2, ZFP36, ZFP36L1, ZFP36L2, ZFR, ZFTRAF1, ZIK1, ZKSCAN5, ZMAT2, ZMAT5, ZNF101, ZNF184, ZNF2, ZNF207, ZNF212, ZNF236, ZNF267, ZNF277, ZNF282, ZNF317, ZNF318, ZNF32, ZNF326, ZNF34, ZNF346, ZNF383, ZNF398, ZNF430, ZNF438, ZNF440, ZNF473, ZNF487, ZNF493, ZNF497, ZNF502, ZNF518A, ZNF526, ZNF546, ZNF555, ZNF565, ZNF579, ZNF66, ZNF677, ZNF692, ZNF737, ZNF761, ZNF766, ZNF772, ZNF777, ZNF780A, ZNF780B, ZNF783, ZNF784, ZNF786, ZNF789, ZNF790, ZNF793, ZNF823, ZNF830, ZNG1A, ZNG1B, ZNHIT2, ZPR1, ZRANB2, ZRSR2

Column: Table_1.xlsx-AD-Unnamed_46
Caption: gene cluster containing the gene or process of interest can be extracted from the **Supplementary Data**  Click here for additional data file
Genes (873): AAMP, AARS1, AARS2, AATF, ABCA5, ABCC10, ABCC12, ABCE1, ABCF1, ABCF2, ABCF3, ABT1, ADA, ADA2, ADAM18, ADAT1, ADAT2, ADAT3, AEN, AIMP1, AIMP2, ALG9, ALKBH8, ANKAR, ASNSD1, ATAD3C, AURKAIP1, BBS10, BCCIP, BMS1, BOP1, BRIX1, BTF3, BTF3L4, BUD23, BYSL, BZW1, BZW2, C17orf78, C18orf21, C18orf32, C1D, C1orf105, C1orf216, C1orf74, C2orf69, C2orf76, C8orf33, C9orf153, C9orf78, CARHSP1, CARS1, CARS2, CCDC124, CCDC127, CCDC137, CCDC47, CCDC86, CCT2, CCT3, CCT4, CCT5, CCT6A, CCT6B, CCT7, CCT8, CDK5RAP1, CDKAL1, CDKN2AIP, CDPF1, CEBPZOS, CHCHD1, CHLSN, CISD3, CMSS1, CMTR2, CSNK1D, CSNK1E, CTPS1, CTPS2, CTU2, DALRD3, DAP3, DARS1, DARS2, DCAF13, DCPH1, DDX10, DDX17, DDX18, DDX19A, DDX21, DDX24, DDX27, DDX28, DDX31, DDX49, DDX50, DDX51, DDX52, DDX54, DDX55, DDX56, DDX59, DDX60L, DENR, DHODH, DHPS, DHX29, DHX30, DHX32, DHX33, DHX37, DHX40, DHX57, DIMT1, DIS3, DIS3L, DIS3L2, DKC1, DMAC1, DNAJC21, DNASE1L2, DNTTIP2, DOCK4, DOHH, DPH1, DPH2, DPH3, DPH5, DPH6, DPH7, DQX1, DRG1, DRG2, DROSHA, DTD2, DUS1L, DUS2, DUS3L, DUS4L, DUSP12, DUSP14, DXO, EARS2, EBNA1BP2, EDF1, EEF1A1, EEF1A2, EEF1B2, EEF1D, EEF1E1, EEF2, EEFSEC, EIF1, EIF1AD, EIF1AX, EIF1B, EIF2A, EIF2AK1, EIF2AK4, EIF2B1, EIF2B2, EIF2B3, EIF2B4, EIF2B5, EIF2D, EIF2S1, EIF2S2, EIF2S3, EIF3A, EIF3B, EIF3C, EIF3CL, EIF3D, EIF3E, EIF3F, EIF3G, EIF3H, EIF3I, EIF3J, EIF3K, EIF3L, EIF3M, EIF4A1, EIF4B, EIF4G2, EIF4G3, EIF5, EIF5A, EIF5A2, EIF5AL1, EIF5B, ELAC1, ELAC2, ELP1, ELP2, ELP3, ELP4, ELP5, ELP6, ERAL1, ESF1, ETF1, EXOSC1, EXOSC10, EXOSC2, EXOSC3, EXOSC4, EXOSC5, EXOSC6, EXOSC7, EXOSC8, EXOSC9, FAM111A, FAM221A, FARS2, FARSA, FARSB, FASTK, FASTKD1, FASTKD2, FASTKD3, FASTKD4, FASTKD5, FAU, FBL, FBLL1, FBXW9, FCF1, FDXACB1, FKBP15, FKBP9, FLYWCH1, FOCAD, FSAF1, FTSJ1, FTSJ3, GADD45GIP1, GAMT, GAR1, GATB, GCN1, GFM1, GFM2, GGNBP2, GLI4, GMPR2, GMPS, GNL1, GNL2, GNL3, GNL3L, GON7, GPATCH2, GPATCH2L, GPATCH4, GRSF1, GRWD1, GSPT1, GSPT2, GTPBP10, GTPBP3, GTPBP4, GTPBP6, GTPBP8, GUF1, HABP4, HARS1, HARS2, HBA1, HBS1L, HEATR1, HEATR3, HEMK1, HEMK2, HGH1, HIBCH, HSPBP1, IARS1, IARS2, IFRD1, IFRD2, IMP3, IMP4, IMPACT, IMPDH2, ISG20L2, ITM2A, KARS1, KCTD18, KCTD19, KGD4, KLHDC4, KLHDC8A, KNOP1, KRI1, KRR1, KTI12, L3MBTL4, LAGE3, LARP4B, LARS1, LARS2, LAS1L, LLPH, LONRF1, LRPPRC, LRRC14, LRRC47, LSG1, LTN1, LTV1, LYAR, MAK16, MALSU1, MAPDA, MARS2, MCTS1, MDN1, METAP1, METAP1D, METAP2, METTL1, METTL15, METTL17, METTL2A, METTL2B, METTL5, MGME1, MOCS3, MPHOSPH10, MPHOSPH6, MPV17L2, MRM1, MRM3, MRPL1, MRPL10, MRPL11, MRPL13, MRPL14, MRPL15, MRPL16, MRPL17, MRPL18, MRPL19, MRPL2, MRPL20, MRPL21, MRPL22, MRPL23, MRPL24, MRPL27, MRPL28, MRPL3, MRPL30, MRPL32, MRPL33, MRPL34, MRPL35, MRPL36, MRPL37, MRPL39, MRPL4, MRPL40, MRPL41, MRPL42, MRPL43, MRPL44, MRPL45, MRPL46, MRPL47, MRPL48, MRPL49, MRPL50, MRPL51, MRPL52, MRPL53, MRPL54, MRPL55, MRPL57, MRPL58, MRPL9, MRPS10, MRPS11, MRPS12, MRPS14, MRPS15, MRPS16, MRPS18A, MRPS18B, MRPS18C, MRPS2, MRPS21, MRPS22, MRPS23, MRPS25, MRPS26, MRPS27, MRPS28, MRPS30, MRPS31, MRPS33, MRPS34, MRPS35, MRPS5, MRPS6, MRPS7, MRPS9, MRRF, MRTO4, MTERF1, MTERF2, MTERF3, MTFMT, MTG1, MTG2, MTIF2, MTIF3, MTO1, MTPAP, MTRES1, MTREX, MTRF1, MTRF1L, MYBBP1A, NAA15, NAA16, NAA20, NAA25, NAA30, NAA35, NAA40, NAA50, NAA60, NACA, NACA2, NACAD, NAF1, NARS1, NARS2, NAT10, NAT14, NAT8, NAT9, NCLN, NEMF, NEMP2, NGDN, NGRN, NHP2, NIFK, NLE1, NMD3, NOA1, NOB1, NOC2L, NOC3L, NOC4L, NOL10, NOL11, NOL12, NOL6, NOL7, NOL8, NOL9, NOLC1, NOM1, NOP10, NOP14, NOP16, NOP2, NOP53, NOP56, NOP58, NPM1, NPM2, NPM3, NSA2, NSUN2, NSUN4, NSUN6, NSUN7, NTMT1, NUCLEOLIN, NUDC, NUFIP1, NUFIP2, NVL, OGFRL1, OLA1, OSGEP, OSGEPL1, OSTC, OVCH1, OXA1L, PA2G4, PAK1IP1, PBDC1, PDCD11, PDCD2, PDCD2L, PDCD5, PEBP4, PELO, PES1, PFDN1, PFDN2, PFDN4, PFDN5, PLEC, PNO1, PNPT1, POLG2, POLR1A, POLR1B, POLR1C, POLR1D, POLR1E, POLR3B, POLR3C, POLRMT, POP1, POP4, POP5, POP7, PPAN, PPP1R9A, PRMT2, PRMT3, PRMT8, PRR7, PRR9, PRSS33, PTCD1, PTCD2, PTCD3, PUM3, PURG, PUS1, PUS10, PUS3, PUS7, PUS7L, PUSL1, PWP1, PYROXD1, PYROXD2, QRSL1, QTRT1, QTRT2, RACK1, RANBP6, RARS1, RARS2, RBFA, RBM19, RBM28, RBM34, RBM7, RCL1, REDIC1, REXO1, REXO2, REXO4, RIOK1, RIOK2, RIOK3, RMND1, RMP64, RPF1, RPF2, RPL10, RPL10A, RPL11, RPL12, RPL13, RPL13A, RPL14, RPL15, RPL17, RPL18, RPL18A, RPL19, RPL21, RPL22, RPL22L1, RPL23, RPL23A, RPL24, RPL26L1, RPL27, RPL27A, RPL28, RPL29, RPL3, RPL30, RPL31, RPL32, RPL34, RPL35, RPL35A, RPL36, RPL36A, RPL36AL, RPL37, RPL37A, RPL38, RPL39, RPL39L, RPL3L, RPL4, RPL5, RPL6, RPL7, RPL7A, RPL7L1, RPL8, RPLP0, RPLP1, RPLP2, RPP14, RPP25, RPP25L, RPP30, RPP38, RPP40, RPS11, RPS12, RPS13, RPS14, RPS15, RPS15A, RPS16, RPS17, RPS18, RPS19, RPS2, RPS20, RPS21, RPS23, RPS24, RPS25, RPS27, RPS27L, RPS28, RPS29, RPS3, RPS3A, RPS4X, RPS5, RPS6, RPS7, RPS8, RPS9, RPSA, RPUSD1, RPUSD2, RPUSD3, RPUSD4, RRP1, RRP12, RRP15, RRP1B, RRP36, RRP7A, RRP8, RRP9, RSL1D1, RSL24D1, RSRC1, RTCA, RTTN, RWDD1, RWDD4, SARS2, SAXO2, SBDS, SCAMP4, SDAD1, SEC61A1, SEC61A2, SEC61B, SEC61G, SECISBP2L, SERBP1, SHQ1, SIL1, SKIC2, SKIC3, SLC25A26, SLC25A33, SLC25A36, SLIRP, SLX9, SMKR1, SMPDL3B, SMTNL1, SNU13, SOD2, SOFU1, SPATS2L, SPOUT1, SRFBP1, SRP14, SRP54, SRP68, SRP72, SRP9, SRPRA, SRPRB, SRPX, SS18L2, SSBP1, SUPV3L1, SURF6, TACO1, TARBP1, TARS1, TARS2, TARS3, TATDN2, TATDN3, TBL3, TCF25, TCOF1, TCP1, TEFM, TENT4B, TEP1, TEX10, TFB1M, TFB2M, THADA, THG1L, THUMPD1, THUMPD2, THUMPD3, TIGD5, TIGD7, TIMCC, TJAP1, TMA16, TMA7, TMCO1, TMEM143, TMEM147, TMEM177, TMEM187, TMEM260, TP53RK, TPRKB, TPT1, TRDMT1, TRIM61, TRIT1, TRMT1, TRMT10A, TRMT10B, TRMT10C, TRMT11, TRMT112, TRMT13, TRMT1L, TRMT2A, TRMT2B, TRMT44, TRMT5, TRMT6, TRMT61A, TRMT61B, TRMU, TRNT1, TRO, TRUB1, TRUB2, TSFM, TSR1, TSR2, TSR3, TTC27, TTI2, TUFM, TYW1, TYW1B, TYW2, TYW3, TYW5, UBALD1, UBL4A, UQCC4, URB1, URB2, URM1, UTP11, UTP14A, UTP15, UTP18, UTP20, UTP23, UTP25, UTP3, UTP4, UTP6, VARS1, VARS2, VBP1, VKORC1L1, VWA8, WARS1, WARS2, WDR12, WDR18, WDR3, WDR31, WDR36, WDR37, WDR4, WDR43, WDR46, WDR55, WDR6, WDR74, WDR75, WDR89, WHR1, XBP1, XRN2, YARS1, YARS2, YDJC, YRDC, ZBTB24, ZC3H15, ZCCHC7, ZCCHC8, ZCCHC9, ZFAND4, ZFC3H1, ZFP41, ZFP62, ZFP82, ZGRF1, ZMAT1, ZNF155, ZNF22, ZNF229, ZNF250, ZNF263, ZNF273, ZNF391, ZNF428, ZNF470, ZNF48, ZNF486, ZNF512, ZNF529, ZNF543, ZNF593, ZNF598, ZNF619, ZNF621, ZNF622, ZNF623, ZNF668, ZNF681, ZNF7, ZNF701, ZNF707, ZNF75A, ZNF75D, ZNHIT3, ZNHIT6

Column: Table_1.xlsx-AD-Unnamed_47
Caption: gene cluster containing the gene or process of interest can be extracted from the **Supplementary Data**  Click here for additional data file
Genes (119): ADIPOR1, ADIPOR2, AKT1S1, ATP4A, ATP6AP1, ATP6AP2, ATP6V0A1, ATP6V0A2, ATP6V0A4, ATP6V0B, ATP6V0D1, ATP6V0D2, ATP6V0E1, ATP6V0E2, ATP6V1A, ATP6V1B1, ATP6V1B2, ATP6V1C1, ATP6V1C2, ATP6V1D, ATP6V1E1, ATP6V1E2, ATP6V1F, ATP6V1G1, ATP6V1G2, ATP6V1H, BRSK2, C1QTNF2, CAB39, CAB39L, CAMKK1, CAMKK2, DDIT4, DEPDC4, DEPDC5, DEPTOR, DHRS7, DMXL1, DMXL2, EEF2K, EIF4EBP1, EIF4EBP2, FLCN, FNIP1, FNIP2, ITFG2, JKAMP, KIAA2013, KLLN, KPTN, LAMTOR1, LAMTOR2, LAMTOR3, LAMTOR4, LAMTOR5, LHPP, MAPKAP1, MIOS, MLST8, MTOR, NHLRC2, NPIPB5, NPRL2, NPRL3, NUAK1, PIM2, PPA1, PPA2, PPM1A, PRKAA1, PRKAA2, PRKAB1, PRKAB2, PRKAG1, PRKAG2, PRR5, PRR5L, RHEB, RHEBL1, RICTOR, ROGDI, RPS6KB1, RPS6KB2, RPTOR, RRAGA, RRAGB, RRAGC, RRAGD, SAMTOR, SESN1, SESN2, SESN3, SGK1, SGK3, SH3BP4, SIK2, SLC38A9, STK11, STK11IP, STRADA, STRADB, SZT2, TBC1D7, TCIRG1, TELO2, TFE3, TM2D1, TM2D2, TM2D3, TSC1, TSC2, TTI1, VMA12, VMA21, VMA22, WDR24, WDR59, ZC2HC1A, ZNF233

Column: Table_1.xlsx-PD-Unnamed_1
Caption: gene cluster containing the gene or process of interest can be extracted from the **Supplementary Data**  Click here for additional data file
Genes (41): ADAM10, ANK2, APOE, BST1, CAMK2D, CD19, CD38, CHL1, CNTN1, CTNND1, DLG2, DSG3, DYRK1A, FCGR2A, FER, FGD4, FYN, HASPIN, ITIH3, ITIH4, KAZN, KCNS3, KLRF1, MAPT, MCTP2, MYO5A, NCKIPSD, NGEF, NOD2, NTRK2, OCA2, PARD3, PDE10A, PKP2, PLPPR1, RYR2, RYR3, SCN3A, SPPL2B, STAB1, TLR9

Column: Table_1.xlsx-PD-Unnamed_2
Caption: gene cluster containing the gene or process of interest can be extracted from the **Supplementary Data**  Click here for additional data file
Genes (37): AAK1, ACMSD, BCKDK, CAB39L, CCDC62, CEL, CNNM2, DDRGK1, DGKQ, EXTL3, FAM47E, FGF20, GAK, GBA1, GPNMB, HIP1R, ITGA8, LRRK2, MCCC1, MICU3, NUCKS1, PM20D1, RAB25, RAB29, RIT2, RPS12, SCARB2, SIPA1L2, SLC41A1, SLC45A3, SNCA, STBD1, STK39, SYT11, TMEM163, TMEM175, VPS13C

Column: Table_1.xlsx-PD-Unnamed_3
Caption: gene cluster containing the gene or process of interest can be extracted from the **Supplementary Data**  Click here for additional data file
Genes (21): ARHGAP27, BARX1, BMP4, CRHR1, DAAM1, FAM171A2, FGF10, GBF1, HTR2A, INO80C, KANSL1, KAT8, LRRC37A3, MAP3K14, MDGA2, PLEKHM1, PRICKLE1, SPPL2C, STH, WNT3, WNT9A

Column: Table_1.xlsx-PD-Unnamed_4
Caption: gene cluster containing the gene or process of interest can be extracted from the **Supplementary Data**  Click here for additional data file
Genes (21): ANO2, CACNA1B, CLCN3, CLEC19A, GABRG2, IGSF9B, KLHL29, KLHL7, NSF, NXPE2, RIMS1, RIMS2, SEMA4A, SH3GL2, STX1B, SYT10, SYT17, SYT4, TMEM108, UNC13B, VAMP4

Column: Table_1.xlsx-PD-Unnamed_5
Caption: gene cluster containing the gene or process of interest can be extracted from the **Supplementary Data**  Click here for additional data file
Genes (33): ALAS1, ASH1L, ASXL3, ATF6, BAG3, BAP1, CCNT2, CHD9, CWF19L2, ERCC6L2, IGSF11, IL1R2, KPNA1, LDLRAD1, LMNB1, MAP4K4, MBNL2, MED12L, NR1D2, PBX1, PMVK, POLR2A, PRDM2, SETD1A, SMARCA2, SP1, SREBF1, TCEANC2, TIAL1, TRPS1, TSHZ2, WWOX, ZFP64

Column: Table_1.xlsx-PD-Unnamed_6
Caption: gene cluster containing the gene or process of interest can be extracted from the **Supplementary Data**  Click here for additional data file
Genes (5): ADAMTS16, ADAMTS20, ADAMTS9, SEMA5A, THSD4

Column: Table_1.xlsx-PD-Unnamed_11
Caption: gene cluster containing the gene or process of interest can be extracted from the **Supplementary Data**  Click here for additional data file
Genes (551): AAK1, ACBD3, ACBD4, AFTPH, ALG1, ALG5, ALS2, ALS2CL, AMPH, ANK1, ANKHD1, ANKLE1, ANKRD50, ANXA7, AP1G1, AP1M1, AP1S1, AP2B1, AP2M1, AP2S1, AP3D1, AP3M2, AP3S2, AP5B1, APBA2, APBA3, APBB1, APH1A, APLP2, APPL1, ARCN1, ARF1, ARF3, ARF5, ARFGEF1, ARL1, ARL10, ARL4D, ARMC2, ARMC9, ARMCX6, ATG16L1, ATG2B, ATG4C, ATP6V0A1, ATP6V0D1, ATP6V0E2, ATP6V1A, ATP6V1B1, ATP6V1G2, AZI2, BACE1, BCAS3, BCAS4, BCL2L13, BECN1, BET1L, BIN1, BIN3, BLOC1S2, BMP2K, BNIP3L, BSN, BTBD16, BTBD3, BTN2A2, C17orf75, C19orf25, C1orf122, C1orf167, C1orf198, C20orf144, C22orf15, C6orf136, C6orf62, CADPS, CAMK2N1, CAMLG, CASKIN1, CCDC134, CCDC71, CCPG1, CD55, CERCAM, CFAP68, CHGA, CHGB, CHID1, CHML, CIMIP2C, CLCN3, CLINT1, CLMN, CLN3, CLSTN2, CLTB, CLTC, CLTCL1, CNGB1, COG2, COG8, COPE, COPG2, COPZ1, COPZ2, CPLX1, CPLX2, CTAGE1, CTSZ, DAD1, DBNL, DDOST, DENND1A, DENND2A, DENND4B, DENND4C, DENND5B, DIRAS2, DLL1, DLL3, DNAJC5, DNAJC6, DNM1, DNM2, DOLK, DOLPP1, DPAGT1, DPM1, DRC8, DTNBP1, DTWD2, DTX2, DTX4, EMD, ENTREP2, EPS15, EPS15L1, ERC1, ERGIC1, EXOC1, EXOC3, EXOC3L2, EXOC4, EXOC5, EXOC6B, EXOC7, EXOC8, FAM153A, FAM174B, FAM228A, FAM43B, FAM47E, FAM76A, FIGNL1, FLCN, FLYWCH2, FNBP1, GABARAPL1, GABARAPL2, GAPVD1, GARNL3, GAS2L3, GAS7, GBF1, GCC2, GDI1, GGA1, GGA2, GIN1, GLIPR2, GNPTAB, GOLGA1, GOLGA2, GOLGA3, GOLGA4, GOLGA8A, GOLGB1, GOSR2, GPLD1, GRIP2, GRIPAP1, GTPBP2, GULP1, HARBI1, HEATR5B, HERC1, HGSNAT, HIP1, HIP1R, HM13, HPS1, HPS5, HYCC1, ICA1, ICA1L, IDS, INPP1, INPP5A, INPP5B, INPP5E, INPP5K, ITFG2, ITPK1, ITPKB, ITSN2, KDELR1, KDELR2, KHDC1, KIAA0319, KIAA2013, LANCL1, LDLRAP1, LFNG, LHPP, LRRC17, LRRC40, LRRC46, LST1, M6PR, MAP1LC3A, MAST4, MCHR2, MEGF10, METRN, MFNG, MFSD6, MIA2, MLPH, MOGS, MON1B, MON2, MPPE1, MTMR14, MTMR6, MTMR7, MTMR9, MYO1D, MYO5A, NAGLU, NAGPA, NAPG, NAV2, NAV3, NCALD, NECAB3, NEK3, NINJ2, NIPSNAP1, NRSN1, NSF, NT5DC1, NUCB1, OPTN, OSBP, OSBP2, OSBPL10, OSBPL2, OSBPL3, OSBPL9, OSGIN1, OXR1, PACS1, PACS2, PAPLN, PBLD, PCLO, PCSK1, PCYOX1L, PDIA2, PEAR1, PHLDB2, PI4K2A, PI4KA, PICALM, PIGG, PIGL, PIGS, PIGT, PIGZ, PIK3C2B, PIK3C3, PIP4K2A, PIP5K1A, PIP5K1B, PIP5K1C, PKD1, PKD1L2, PKD2, PKP4, PLCH2, PLEKHB1, PLEKHG4, POGK, POMT1, PPM1H, PRKCSH, PSAP, PSEN1, PSEN2, PTPN3, PTPRN, PTPRN2, RAB11FIP3, RAB11FIP4, RAB14, RAB15, RAB1B, RAB24, RAB26, RAB2A, RAB33A, RAB34, RAB36, RAB3A, RAB3B, RAB3C, RAB3IL1, RAB3IP, RAB40C, RAB5B, RAB5C, RAB6A, RAB6B, RAB7B, RAB9B, RABEP1, RABGAP1, RABGAP1L, RABGEF1, RABL2A, RABL3, RAI14, RALA, RALB, RALBP1, RALGPS1, RAP1GDS1, RAPH1, RCBTB1, REPS1, RFNG, RGL2, RGP1, RHEB, RIMBP2, RIMS2, RIMS3, RIMS4, RIN3, RNFT2, ROR1, RPH3A, RRAGA, RRAGB, RUFY1, RUFY2, RUFY3, RUNDC1, RUNDC3A, S100A16, SAMD12, SAR1A, SCAMP4, SCAMP5, SCARB2, SCFD2, SCG3, SCG5, SEC11C, SEC16B, SEC23IP, SEC31A, SEC31B, SEC63, SERINC5, SESTD1, SGIP1, SGSM1, SGSM3, SH3BP4, SH3D19, SH3GL1, SH3GL3, SH3GLB2, SH3KBP1, SIPA1L2, SLC12A9, SLC13A5, SLC18A2, SLC23A2, SLC25A16, SLC25A23, SLC29A4, SLC2A8, SLC67A2, SMAP2, SNAP29, SNX10, SNX12, SNX19, SNX21, SNX22, SNX24, SNX27, SNX32, SNX4, SNX9, SPATA18, SPATA20, SPATA31G1, SPCS1, SPG11, SPIRE2, SPNS1, SPNS3, SPTAN1, SPTB, SPTBN1, SPTBN2, STARD3, STARD3NL, STARD6, STARD9, STBD1, STK16, STX10, STX12, STX16, STX17, STX18, STX1A, STX1B, STX6, STX7, STX8, STXBP1, STXBP3, STXBP5L, STYK1, SUSD4, SUSD5, SV2A, SV2B, SV2C, SYN1, SYNE1, SYNE2, SYNGR1, SYNGR3, SYNJ1, SYNJ2, SYNJ2BP, SYP, SYPL1, SYT1, SYT11, SYT12, SYT15, SYT3, SYT5, SYT6, SYT9, SYTL1, SYTL2, TATDN1, TBC1D14, TBC1D15, TBC1D16, TBC1D2, TBC1D20, TBC1D23, TBC1D7, TBC1D9, TBKBP1, TCIRG1, TFEB, TM9SF4, TMED10, TMED2, TMED4, TMEM140, TMEM165, TMEM176A, TMEM200A, TMEM200C, TMEM204, TMEM98, TMTC2, TMX2, TOX3, TP53INP1, TP53INP2, TPP1, TRAPPC13, TRAPPC2L, TRAPPC6B, TSNARE1, TTC23, TTC38, TTC7A, TTLL3, TUSC2, TUSC3, TXLNA, ULK2, ULK3, UNC13A, UNC13C, UNC13D, UNC93A, USE1, USO1, UVRAG, VAC14, VAMP1, VAMP2, VAMP3, VAMP4, VAPA, VAPB, VGF, VPS11, VPS13A, VPS13B, VPS13D, VPS26B, VPS35, VPS41, VPS53, VPS8, VTI1A, VTI1B, WDFY3, WDR44, WDR45, WIPI2, YIF1A, YIPF2, YIPF5, ZCCHC18, ZCWPW1, ZFYVE1, ZNF132, ZNF146, ZNF154, ZNF222, ZNF226, ZNF441, ZNF589, ZNF787, ZNF821

Column: Table_1.xlsx-PD-Unnamed_12
Caption: gene cluster containing the gene or process of interest can be extracted from the **Supplementary Data**  Click here for additional data file
Genes (61): A2ML1, ADAR, ANKRD13C, APOL3, BTN3A1, C12orf57, CAPN9, CARD14, CCHCR1, CDSN, CRCT1, DDX60, DST, EPPK1, GAS2, GBP4, HERC6, HLA-A, HLA-B, HLA-C, HLA-DOA, HLA-DOB, HLA-E, HLA-F, HLA-G, IFI27, IFI44, IFI44L, IRF1, IRF2, IRF3, IRF7, IRF9, KLK14, KLK6, KRTAP19-1, LCE1A, LCE2C, LCE3D, LUZP2, MAL2, MR1, NAIP, NLRC3, NLRC5, PARP14, PPL, PSORS1C1, PSORS1C2, RNASEH2C, RNF213, RTP4, SERF1B, SHFL, SPRR1A, STAC, TAPBP, TRIM41, TRIM45, XAF1, ZNF185

Column: Table_1.xlsx-PD-Unnamed_13
Caption: gene cluster containing the gene or process of interest can be extracted from the **Supplementary Data**  Click here for additional data file
Genes (656): ABCA2, ADAM11, ADAM22, ADAM23, ADCY1, ADCY10, ADCY2, ADCYAP1, ADK, ADM, AGA, AK1, AK2, AK5, AK7, AKAP12, AKAP14, AKAP5, AKAP6, AMIGO1, AMPD2, AMPD3, ANK2, ANK3, ANKH, ANKMY1, ANKRD34B, APBA1, APLNR, APLP1, ARHGAP26, ARHGEF9, ARPP19, ARPP21, ARR3, ARX, ASPHD2, ASTN2, ATOH7, ATP13A4, ATP1A4, ATP1B1, ATP2A3, ATP2B2, ATP8B2, AVPR2, BASP1, BCAS1, BEGAIN, BEST1, BEX1, BNC2, BRSK2, C11orf16, C1QL1, C1QTNF1, C1orf115, CA10, CABP1, CACNA1A, CACNA1B, CACNA1E, CACNA1G, CACNB1, CACNB2, CACNB3, CACNB4, CACNG7, CADM3, CALCA, CALM1, CALM2, CALM3, CALN1, CAMK1G, CAMK2B, CAMK2D, CAMK2N2, CAMKK1, CAMKK2, CAMKV, CANT1, CATSPER2, CBLN1, CBLN2, CBLN3, CCDC144A, CCDC27, CCKBR, CD99L2, CDC42BPB, CDCA4, CDH22, CDK5R2, CDKL5, CDR2L, CDV3, CEND1, CHAT, CHP1, CHRM2, CHRM3, CHRNA4, CHRNB3, CIB2, CKAP4, CLCC1, CLDN11, CLIC4, CLIC5, CMIP, CMPK1, CMTM5, CNGA1, CNP, CNTN2, CNTN4, CNTN6, CNTNAP1, CNTNAP2, CNTNAP3, CNTNAP4, CNTNAP5, CORT, CPNE6, CREB3L1, CREB3L2, CREB3L3, CREG2, CRTC3, CRYM, CSAG1, CSMD1, CSMD2, CTDSPL2, CTTNBP2, CYSLTR1, DACT2, DACT3, DAPK2, DCBLD1, DCLK1, DCTPP1, DLG1, DLG2, DLG3, DLG4, DLGAP2, DLGAP4, DNASE1L2, DNER, DPP6, DPYSL5, DRC9, DRD2, DRD4, DRD5, DTYMK, ECE2, ECHDC3, EDN1, EDN3, EDNRA, EFCAB6, EFHC1, EGFL8, ELAVL3, ELAVL4, ENPP1, ENPP2, ENSA, ENTPD3, ENTPD5, ENTPD6, EPB41L1, EPB41L3, EPB41L5, ERICH1, ERMN, FAIM2, FAM193B, FAT2, FBXL16, FGF12, FKBP1A, FNDC1, FOXD4, FRMD4A, FRMPD4, FRYL, FXYD2, FXYD4, FXYD6, FXYD7, GABRA1, GABRA3, GABRA4, GABRA6, GABRB1, GABRG2, GABRG3, GAP43, GARIN1B, GDE1, GHDC, GIPR, GJB1, GLDN, GLP2R, GLTP, GMCL1, GNA11, GNA14, GNAI1, GNAI2, GNAL, GNAO1, GNAS, GNAZ, GNB1, GNB5, GNG13, GNG3, GNG4, GNG7, GNG8, GNRH2, GPIHBP1, GPR135, GPR15, GPR162, GPR17, GPR173, GPR20, GPR26, GPR3, GPR35, GPR62, GPR68, GPRASP1, GPSM2, GPSM3, GRIA3, GRID2, GRIK2, GRIK3, GRIK4, GRIN1, GRIN2A, GRIN2C, GRM3, GRM7, GUK1, GYPC, GYS1, HAPLN2, HAPLN4, HCFC1R1, HHATL, HIVEP2, HOMER2, HP1BP3, HPRT1, HTR4, IGBP1, IGDCC4, IGSF11, IMPDH1, IQSEC1, IQSEC2, IQSEC3, JPH3, JRK, KCNA1, KCNA7, KCNAB1, KCNAB2, KCNC1, KCND3, KCNE4, KCNG1, KCNG4, KCNH1, KCNH2, KCNH5, KCNH6, KCNH8, KCNJ12, KCNJ16, KCNJ2, KCNJ5, KCNJ6, KCNK1, KCNK10, KCNK12, KCNK15, KCNK17, KCNK3, KCNK6, KCNMA1, KCNQ2, KCNS3, KIAA1755, KIRREL3, KLHDC3, KLHL17, KNDC1, LCMT1, LHFPL4, LINGO1, LITAF, LLGL1, LLGL2, LMBRD2, LMF1, LMTK1, LPAR1, LPAR2, LRFN3, LRRC1, LRRC38, LRRTM1, LTB4R2, MAG, MAGED2, MAL, MAP1B, MAP2, MAS1, MAST1, MASTL, MBP, MBTPS1, MC1R, MEX3D, MFAP3L, MINK1, MLN, MOBP, MOG, MORN1, MRFAP1L1, MT3, MTNR1B, MYADM, MYO10, MYO15A, MYO16, MYO1B, MYO7A, N4BP3, NAA60, NALCN, NAV1, NBEAL2, NEFL, NETO1, NETO2, NEUROD6, NKAIN2, NKAIN4, NMB, NME1, NOL4, NOS1, NPFF, NPFFR2, NPTN, NPTX2, NPTXR, NRN1, NRXN2, NRXN3, NT5C, NT5E, NTNG2, NTS, NTSR1, NTSR2, NUDT16, NUDT2, NXN, NXPH3, OLFM1, OPALIN, OR2H2, OR3A2, OR4N4, ORAI1, ORAI2, OTOS, OXTR, P2RX5, P2RX6, P2RX7, P2RY13, PADI2, PAQR8, PARD3B, PARM1, PCDH9, PCSK6, PDE10A, PDE1A, PDE1C, PDE2A, PDE4A, PDE4B, PDE4C, PDE4D, PDE6B, PDE6H, PDE7A, PDE8A, PDZD7, PENK, PHACTR1, PHKA1, PHKG2, PHLDB1, PHYHIP, PITPNM2, PLAG1, PLCB1, PLCB2, PLCB3, PLCL1, PLEKHN1, PLLP, PLP1, PMP2, PMP22, PNKD, PNMA1, PNMA2, PPEF1, PPM1F, PPM1N, PPME1, PPP1CA, PPP1CB, PPP1R11, PPP1R15A, PPP1R2, PPP1R3D, PPP1R3E, PPP1R3F, PPP1R9B, PPP2CB, PPP2R1B, PPP2R2A, PPP2R2C, PPP2R3A, PPP2R3B, PPP2R5A, PPP2R5D, PPP4C, PRKACA, PRKACB, PRKAR1B, PRKCE, PRKG1, PRKX, PRLHR, PRR18, PRR3, PRR5L, PRRT1, PSD3, PTGER2, PTGIR, PTH1R, PTH2R, PTHLH, PTPRD, PVALB, PXK, RAMP2, RAMP3, RASGEF1B, RASGRF1, RASGRP3, RASGRP4, RBFOX1, RBMS3, RCN2, RGS10, RGS11, RGS12, RGS16, RGS2, RGS22, RGS3, RGS4, RGS5, RGS6, RGS7, RGS7BP, RGS8, RHO, RIC3, RIC8B, RNF24, RSKR, RTN2, RTN3, RTN4, RTN4R, RXFP3, S1PR2, S1PR3, S1PR5, SCAPER, SCHIP1, SCN11A, SCN1A, SCN1B, SCN2A, SCN2B, SCN3B, SCN8A, SCRT1, SCT, SERGEF, SERTAD4, SEZ6, SEZ6L, SEZ6L2, SFXN3, SFXN4, SH3TC2, SIPA1L1, SLC10A4, SLC16A6, SLC17A7, SLC24A1, SLC24A3, SLC6A1, SLC6A11, SLC6A13, SLC8A1, SLC8A2, SLC8A3, SLC9A7, SLITRK1, SLITRK2, SMOC2, SNCG, SNRK, SOHLH1, SPACA5, SPATS1, SPHKAP, SPNS2, SPOCK2, SRCIN1, SST, SSU72, ST18, STK24, STK25, STK33, STK38, STOX2, STRN, SULT4A1, SVEP1, SYDE1, TAC1, TAF9, TANC2, TAOK1, TAOK2, TAOK3, TAS1R1, TAS2R14, TAS2R50, TBCCD1, TBXA2R, TCEAL5, TCEAL7, TCTA, TECTA, TH, THAP4, TIPRL, TJAP1, TM6SF1, TMC7, TMEM125, TMEM128, TMEM151A, TMEM164, TMEM169, TMEM18, TMEM25, TMEM63A, TMEM64, TOM1L2, TPBG, TRAM2, TRANK1, TRIM10, TRIM2, TRIM26, TRIOBP, TRPC1, TRPC6, TRPM2, TRPM3, TRPM6, TRPV1, TRPV2, TRPV6, TSN, TSNAX, TTC9B, TTYH1, TTYH2, TYRP1, USH1C, USHBP1, VAT1, VEZT, VIP, VIPR2, WDR27, WDR47, WDR82, WFDC1, WSCD1, YPEL3, ZBTB41, ZBTB44, ZC3H10, ZC3H6, ZDHHC24, ZDHHC3, ZFYVE16, ZIC4, ZMYM5, ZMYND15, ZNF253, ZNF266, ZNF311, ZNF471, ZNF500, ZNF511, ZNF536, ZNF596, ZNF597, ZNF630, ZNF646, ZNF665, ZNF776, ZNF84

Column: Table_1.xlsx-PD-Unnamed_14
Caption: gene cluster containing the gene or process of interest can be extracted from the **Supplementary Data**  Click here for additional data file
Genes (150): ABI3BP, ADAM33, AMDHD1, ASAH2, B3GALT4, B3GNT6, B3GNT7, B3GNT9, B4GALNT1, B4GALNT4, B4GALT2, B4GALT6, BRI3BP, CASKIN2, CCDC24, CCDC57, CERK, CFAP95, CHADL, CHST5, CHST8, CLCA4, CLDND1, CLEC10A, CNNM2, CNNM4, CYB5D2, DNASE1L3, EDIL3, ENPP7, FA2H, FITM1, FPGT, FRMD4B, FUCA1, FUT6, FUT8, GAL3ST1, GALNT10, GALNT12, GALNT13, GALNT6, GALNT9, GCNT3, GLG1, GM2A, GOLGA7, HEG1, HEXA, HMX1, IGSF3, IGSF8, KDSR, KLHL32, LCN12, LCN6, LCNL1, LRRC39, MAN1A2, MAN1C1, MAN2A1, MAN2A2, MAN2B2, MAN2C1, MGAT1, MGAT3, MGAT5B, MRNIP, MUC12, MUC20, MUC4, MUC5AC, MUC6, MXRA7, NEU4, ORMDL2, ORMDL3, OSBPL8, PALMD, PAQR4, PAQR6, PAQR7, POFUT3, POFUT4, POMZP3, PTP4A1, PTP4A2, SAXO6, SGPL1, SGPP2, SIAE, SLC25A35, SLC25A42, SLC30A2, SLC30A9, SLC35A1, SLC35A2, SLC35B2, SLC35B3, SLC35B4, SLC35D2, SLC35D3, SLC35E1, SLC35E3, SLC35F5, SLC35H1, SLC39A3, SLC39A9, SLC41A2, SLC44A2, SMPD3, SMPD4, SPHK2, SPTLC1, SPTLC3, ST3GAL1, ST3GAL2, ST3GAL3, ST3GAL5, ST6GAL2, ST6GALNAC1, ST8SIA5, SUSD1, TAPT1, TMCC3, TMEFF1, TMEM109, TMEM132B, TMEM144, TMEM161B, TMTC4, TSPAN14, TSPAN15, TSPAN32, UGT8, ZDHHC9, ZKSCAN1, ZKSCAN4, ZNF174, ZNF24, ZNF251, ZNF382, ZNF396, ZNF397, ZNF446, ZNF462, ZNF483, ZNF614, ZNF644, ZSCAN16
